Gene lists read by software from the paper's tables and supplementary files (Rummagene). Names were converted to human gene symbols, whatever the organism studied; row order is not kept.

Genes (76): ABCA3 ACSL1 ADAMTS16 ADAMTS17 ADAMTS7 AGPAT1 AGPAT4 APOA5 BCL2L14 BPIFA1 BPIFA2 BPIFA3 BPIFB1 BPIFB4 C1R C1S C6 C7 CLDN6 CLDND2 CSN2 CSN3 CTSL DEFB126 DHCR24 ESR2 FABP3 FADS1 FASN FGF23 FOS GPAT2 GPAT4 IL15RA IL22RA2 INSIG1 JUNB LALBA LDLR LEP LIF LIPG LSS LTK MFGE8 MSMO1 MUC20 MUC4 OSBPL10 OSBPL1A OSM OSMR PAEP PLIN2 PNLIPRP2 PTHLH RAB18 SFTPD SLC1A5 SLC31A1 SLC35C1 SLC36A2 SLC39A14 SLC7A14 SOCS3 SPTLC2 SPTLC3 TNF TNFAIP6 TNFRSF18 TNFRSF6B TNFSF13 TNFSF8 TRPV5 TRPV6 WNT5A
Column: 40104_2020_Article_435.nxml--Main_function
Caption: r2 decays to its minimum value is 988 kb. Based on this, we retrieved **4**  List of genes that are differentially expressed and that co-localize with dairy QTLq-valueMSTNSH2D1B–CFILOC1021854492.72E-02GCKREBPLTNFRSF6BKCNB2LOC102175876C15H11orf87TNFSF18AJAP1CD83LIPG

Genes (11): AJAP1 CD83 CFI EBPL GCKR KCNB2 LIPG MSTN SH2D1B TNFRSF6B TNFSF18
Column: 40104_2020_Article_435.nxml--Gene_symbol

Genes (24): ADARB2 ADIPOQ AMTN AOC1 ARSI ATP4A CCDC152 CDX2 CEP135 CHRNA9 CPXM2 DDX4 FSHR GABRA4 GABRB3 GALNT14 HKDC1 INHBA REEP1 REL RNF125 ST8SIA6 TMEM116 TNR
Column: 40104_2020_435_MOESM3_ESM.xlsx-T1_vs_T2-Additional_file_3_Table_S2_List_of_differentially_expressed_genes_between_the_T1_and_T2_time_points
Caption: of the 20 samples corresponding to the three lactation time points (T1, T2 and T**3**)  Additional file 3: Tables S2-S4. List of differentially expressed genes between the T1 and T2, T1 and T3, and T2 and T3 time points

Genes (1067): A2ML1 AACS AAK1 ABCA1 ABCA2 ABCA3 ABCC2 ABCG1 ABCG2 ABHD3 ACACA ACADSB ACHE ACKR1 ACO1 ACOT11 ACP4 ACR ACSBG1 ACSL1 ACSS2 ACTG2 ADAMTS16 ADAMTS17 ADAMTS4 ADAMTS7 ADCY1 ADCY10 ADGRB2 ADGRF5 ADIRF ADM2 ADRB1 ADTRP AGBL2 AGPAT1 AGPAT4 AGR2 AGXT2 AHCYL2 AIF1 AJAP1 ALDH1A1 ALDH1A3 ALDH8A1 ALDOC ALOX5AP AMTN ANKDD1B ANKMY1 ANKRD34B ANKRD63 ANO1 ANO3 AOAH AOC1 AP1M1 APOA5 APOD AQP3 AQP7 ARG2 ARHGEF33 ARL10 ARL15 ARL4D ARL9 ARSG ART3 ART5 ASAP3 ASB15 ASB5 ASIC3 ASPG ASRGL1 ASTL ATF5 ATG12 ATP12A ATP13A4 ATP13A5 ATP2B2 ATP2C2 ATP6V0A4 ATP6V0D2 ATP6V1B1 ATP7B AXIN2 AZGP1 AZIN2 AZU1 B3GALT1 B4GALT1 B4GALT6 BATF2 BCAT2 BCL2A1 BCL2L14 BCO1 BDH1 BDNF BEAN1 BEND4 BEST3 BHLHA15 BICDL1 BIK BMP3 BPIFA1 BPIFA2 BPIFA3 BPIFB1 BPIFB4 BTBD16 BTLA BTN1A1 BTNL9 BUB1B C1QA C1QB C1QC C1R C1S C2 C2CD4B C2CD4C C5 C6 C7 C9 CA10 CA6 CACHD1 CACNA2D4 CALB1 CAPN8 CBLN4 CCDC13 CCDC152 CCDC180 CCDC190 CCDC192 CCDC27 CCDC33 CCL1 CCL19 CCL20 CCL21 CCL22 CCN4 CCN5 CCNYL1 CCR5 CD180 CD1E CD209 CD24 CD244 CD300E CD36 CD38 CD44 CD68 CD83 CD96 CDCA3 CDCP2 CDH15 CDH17 CDH2 CDH26 CDH4 CDHR5 CDK18 CDO1 CDSN CEACAM16 CENPT CEP135 CETN1 CFAP161 CFAP43 CFAP54 CFAP65 CFAP92 CFB CFI CFTR CHAC1 CHDH CHI3L2 CHRD CHRM1 CHRNA9 CHRNE CHST4 CIDEA CIITA CIMAP2 CITED2 CKM CLDN6 CLDND2 CLEC4F CLEC6A CLEC7A CLGN CLIC1 CLIC5 CLIC6 CLINT1 CMKLR2 CMTM2 CMTM3 CMTM6 CMTM8 CNIH3 CNN1 CNNM2 CNTNAP2 COBLL1 COL22A1 CPEB3 CPT1A CPXM2 CR2 CRB2 CREB3L1 CREB3L3 CRIP3 CRISP2 CROCC2 CRYBG2 CSDC2 CSF2RB CSN1S1 CSN2 CSN3 CTNNAL1 CTNS CTSH CTSK CTSL CTSS CTSW CTXN1 CTXN3 CUX2 CXCR4 CYFIP2 CYGB CYSLTR2 CYTH4 DACT2 DAPL1 DBI DDC DDN DDO DDX25 DDX4 DEFB116 DEFB126 DHCR24 DHCR7 DIO2 DIO3 DISP2 DKK1 DLGAP2 DLL3 DMKN DMP1 DMRT2 DNAAF11 DNAAF19 DNAI1 DNAJB13 DNAJB9 DNAJC12 DOK2 DOLK DPP4 DPYSL3 DQX1 DRC1 DRD5 DUOXA1 DUSP26 DUSP4 DYNLRB2 EBPL EDAR EEF1A2 EFCAB6 EFHC1 EFHD1 EFR3B EGR2 EGR3 ELF5 ELL2 EML6 ENO2 ENPP7 ENTPD3 EPHA5 EPHA6 EPHB6 ERC2 ERICH6B ERMAP ERN2 ERO1A ESPNL ESR2 ETNK1 EVA1C EVPL EXTL1 FABP3 FADS1 FAM135B FAM151A FAM162B FAM163A FAM177B FAM178B FAM20A FAM216B FAM227A FAM25A FAM43B FAM81B FAP FASN FBN3 FBP1 FCAMR FCGRT FCHSD2 FCN1 FCRL1 FDFT1 FDPS FERMT3 FGD6 FGF18 FGF23 FGL1 FKBP6 FMO2 FNDC5 FOLR1 FOLR2 FOS FOSL1 FOXA3 FOXJ1 FOXQ1 FOXRED2 FOXS1 FRMPD2 FSHR FST FSTL3 FUT1 FUT7 FXYD2 FXYD7 FZD5 FZD9 GABRA4 GABRB1 GABRP GADD45A GADD45G GAL3ST1 GALNT15 GALNT5 GALR3 GARIN1B GAS7 GCAT GCKR GDA GFAP GFRA2 GFRAL GIPC2 GJB5 GJB6 GJB7 GJD3 GLIPR1L1 GLRA3 GLT6D1 GMFG GNAT3 GP2 GPAM GPAT4 GPC6 GPD1L GPNMB GPR160 GPR3 GPR33 GPR65 GPR68 GPRC5B GPT2 GRAMD1B GRAMD2A GRHL3 GRIA2 GRIN2B GRXCR2 GSDMB GSDMC GSG1 GSS GSTM3 GUCA2A GZMA GZMK HAPLN3 HAS2 HES6 HGF HHATL HHIPL2 HK3 HLF HMGA2 HMGCR HOMER3 HPCAL4 HPDL HPSE2 HRCT1 HRH1 HS3ST1 HSD17B7 HTR1D HTRA4 HYDIN ICAM5 IER5L IFIT2 IFITM10 IGDCC3 IGFBP3 IGSF21 IGSF5 IGSF9B IKZF2 IL15RA IL1RN IL22RA2 IL24 IL5 INHBB INSC INSIG1 INSL6 INSRR IQUB IRF8 IRS1 ISG20 IVL JAK3 JPH3 JUNB KBTBD7 KCNA2 KCNB1 KCNH7 KCNJ15 KCNJ9 KCNK10 KCNK12 KCNK16 KCNK17 KCNK5 KCNK6 KCNK9 KCTD19 KIAA1549 KIAA1755 KIF12 KIF2C KIRREL3 KLF10 KLF11 KLHDC4 KLHDC7A KLK7 KLK8 KNG1 KREMEN2 KRT6A KRTDAP LALBA LAMA1 LAMB4 LAMP5 LCAT LDHD LDLR LEMD1 LEP LGALS1 LGALS3 LGR5 LIF LIN7A LIPE LIPG LMNTD2 LMO1 LPAR3 LPIN1 LPL LPO LRAT LRATD2 LRG1 LRP3 LRRC10B LRRC2 LRRC20 LRRC30 LRRC36 LRRC38 LRRC3B LRRC3C LRRC4C LRRC56 LRRC66 LRRC8A LRRC8C LRRD1 LRRIQ1 LRRIQ4 LSAMP LSS LST1 LTK LYG2 LYPD3 MAFB MAML3 MAP3K19 MAPK15 MAPK4 MC2R MDFI MDGA1 MDGA2 MDH1B MEP1B MEPE MEST METTL27 MFGE8 MFSD2A MGAT4D MGP MIGA2 MILR1 MIOX MISP MMP1 MMP12 MMP13 MMP14 MMP17 MMP19 MMP2 MMP3 MMP7 MNS1 MOCS1 MPC1 MPC2 MPL MPO MPPED2 MPZL2 MRAP2 MREG MROH2B MROH8 MROH9 MS4A1 MS4A8 MSC MSLN MSMO1 MSTN MT3 MTARC1 MUC1 MUC20 MUC4 MUC5AC MUSK MUTYH MVD MX2 MYADML2 MYB MYBPC1 MYBPC2 MYBPH MYH13 MYL3 MYLK3 MYORG MYOZ3 MYRFL NABP1 NAIP NALF1 NCCRP1 NCEH1 NCF2 NCKAP5 NDC80 NEB NEBL NEU2 NEURL1 NFE2 NHLH1 NKAIN1 NKG7 NKX2-1 NKX3-1 NLRP12 NOG NOTO NPHS2 NPY1R NR1H4 NR1I2 NRG4 NRL NTN5 NTNG2 NTRK1 NUCB2 NUDT12 NUPR2 NXNL2 OCSTAMP ODAD4 OIT3 OLFM3 OLIG1 OLIG3 ONECUT1 ORAI1 ORMDL3 OSBPL10 OSBPL1A OSCP1 OSM OSMR OTOG OXTR P2RX3 PADI1 PADI2 PADI3 PAEP PAH PAK5 PANK3 PAQR7 PAX2 PCDH17 PCED1A PCSK1 PCYT2 PDE10A PDE3B PDE4B PDZK1IP1 PEMT PENK PGAP1 PGAP6 PGBD5 PGLYRP2 PHYHD1 PI15 PIGR PIMREG PIPOX PIWIL4 PJVK PKD2L1 PKP2 PLA2G2C PLA2G2F PLAAT1 PLAC8 PLAT PLBD1 PLCH1 PLCXD3 PLEKHD1 PLEKHH1 PLEKHS1 PLIN2 PLLP PLOD2 PLPPR1 PLTP PLXNA4 PLXNB1 PMVK PNP PNPLA1 PNPLA3 POPDC1 POPDC2 POU2F3 POU4F1 PPARA PPM1K PPP1R16B PPP1R1C PPP2R2B PRADC1 PRKAG3 PRKG1 PRND PROK1 PROM2 PROP1 PROX1 PRSS22 PRSS27 PRSS33 PRSS35 PRSS57 PRTFDC1 PSAT1 PSMB10 PTAFR PTCHD3 PTGES3L PTH2 PTHLH PTPRG PTPRT PVALB PYCR1 QRICH2 RAB18 RAB26 RAB38 RAET1E RAMP1 RANBP3L RAP1GAP RAPGEF2 RARRES1 RASEF RASGRF1 RASSF4 RBM47 RCAN2 REEP6 RFX4 RFX8 RGR RGS1 RGS16 RGS4 RGS8 RHBG RHEBL1 RHOU RHOV RIIAD1 RIMBP2 RNASE13 RNASE6 RND2 RNF125 RNF152 RNF183 RNF222 ROBO3 ROGDI ROPN1L RP1 RPGRIP1 RPP25 RPRML RRAGD RSPH1 RSPH6A RTL1 RUNDC1 RUSC2 RXFP1 S100A13 S100A14 S100A2 S100A8 S100A9 SALL4 SAMD12 SAMD7 SAPCD2 SC5D SCARA3 SCD SCEL SCN10A SCN4B SCN7A SCNN1D SCTR SDC2 SDSL SEC11C SEC14L3 SEC16B SEC62 SELE SELENBP1 SELL SEMA3A SEMA6A SERAC1 SERP1 SERPINE1 SEZ6 SEZ6L2 SFRP5 SFT2D1 SFTPD SFXN2 SGCD SGK2 SH2D1B SH2D5 SHC2 SHCBP1 SHH SIGLEC10 SIGLEC15 SIX2 SLAMF7 SLC14A1 SLC16A1 SLC1A1 SLC1A2 SLC1A5 SLC22A16 SLC25A21 SLC25A31 SLC25A34 SLC25A35 SLC25A45 SLC25A47 SLC25A48 SLC26A7 SLC28A1 SLC29A4 SLC2A1 SLC2A9 SLC30A2 SLC30A4 SLC30A8 SLC31A1 SLC34A2 SLC35C1 SLC36A2 SLC38A3 SLC39A12 SLC39A14 SLC39A8 SLC39A9 SLC41A1 SLC44A3 SLC47A2 SLC50A1 SLC5A1 SLC5A5 SLC5A9 SLC60A1 SLC6A11 SLC6A4 SLC6A7 SLC75A1 SLC7A14 SLC7A5 SLC7A6 SLITRK6 SMIM1 SMKR1 SMTN SMYD2 SNED1 SOCS3 SOCS6 SOD2 SORCS1 SOWAHB SPA17 SPAG6 SPATA18 SPATA31C2 SPEF2 SPI1 SPIB SPOCK1 SPON2 SPTA1 SPTLC2 SPTLC3 SQLE SSTR2 ST6GALNAC3 ST8SIA2 STAC2 STAR STARD13 STC1 STC2 STK32C STON2 STPG1 STRA6 STRC STRIP2 SULT1C2 SULT2B1 SUOX SVIP SVOPL SYNDIG1 SYNDIG1L SYT16 SYT8 SYTL2 TACSTD2 TAGLN2 TBC1D24 TBC1D9B TBX10 TBX15 TC2N TCF15 TCF23 TCF24 TCP11 TECR TECRL TECTB TEKT1 TENT5A TENT5C TESMIN TEX15 TGIF1 TGM1 THAP10 THBS2 THRB TKT TM7SF2 TMC3 TMC5 TMEM100 TMEM114 TMEM120B TMEM125 TMEM130 TMEM132C TMEM132E TMEM151B TMEM171 TMEM176A TMEM176B TMEM190 TMEM25 TMEM53 TMEM63C TMEM72 TMEM74B TMIGD2 TMOD4 TMTC4 TNF TNFAIP6 TNFRSF12A TNFRSF18 TNFRSF6B TNFRSF8 TNFSF18 TNFSF8 TNNI1 TNNI2 TOB1 TOGARAM2 TOM1L1 TOR4A TPD52L1 TPPP3 TRAF3IP3 TRDN TREM2 TREML1 TRHDE TRIM10 TRIM17 TRIM46 TRPV1 TRPV5 TRPV6 TSKS TSNAXIP1 TSPAN1 TTC22 TTC23L TTC29 TTN TTR TTYH2 TUBA1A TYR TYROBP UBAP1L UCP1 UCP2 UGP2 UGT8 UMODL1 UNC13B UNC80 UTS2R UXS1 VEPH1 VILL VIPR1 VWA3B VWC2 WASF1 WBP2NL WFDC10B WNT5A WNT7B XDH XIRP1 YIPF7 YPEL4 ZNF683
Column: 40104_2020_435_MOESM3_ESM.xlsx-T1_vs_T3-Additional_file_3_Table_S3_List_of_differentially_expressed_genes_between_the_T1_and_T3_time_points

Genes (812): A2ML1 AACS ABCA1 ABCA3 ABCC11 ABCC2 ABCG1 ABCG2 ABHD3 ABHD5 ACACA ACADSB ACKR1 ACO1 ACOT11 ACR ACSBG1 ACSL1 ACSS2 ACTA2 ACTC1 ACTG2 ADAM20 ADAMTS17 ADAMTS3 ADAMTS4 ADAMTSL1 ADARB2 ADCY10 ADIPOQ ADM2 ADRB1 ADTRP AGPAT1 AGPAT4 AGR2 AHCYL2 AJAP1 ALDH18A1 ALDH1A1 ALDH1A3 ALDOC AMTN ANGPTL4 ANKMY1 ANKRD34B ANKRD35 ANKRD9 AP1M1 APOA5 APOD AQP7 ARL10 ARL15 ARL4D ARL9 ARMC3 ARSI ART3 ASB16 ASB4 ASB5 ASIC3 ASPG ATF5 ATG12 ATP13A4 ATP13A5 ATP2B2 ATP2C2 ATP4A ATP5MK ATP6V0A4 ATP7B AZGP1 AZU1 B3GALT1 B3GALT5 B4GALT1 BCAT2 BCL2L14 BCO1 BDH1 BDNF BEAN1 BEST3 BHLHA15 BHLHE40 BICDL1 BPIFA1 BPIFA2 BPIFA3 BPIFB1 BRINP2 BTN1A1 BUB1B C2CD4B C2CD4C C5 C6 C9 CA10 CA6 CABP2 CAPN8 CARMIL1 CAV3 CCDC110 CCDC13 CCDC159 CCDC180 CCDC192 CCL19 CCL20 CCN4 CCN5 CCNJL CCNYL1 CD1E CD24 CD36 CD38 CD44 CDA CDCA3 CDH15 CDH2 CDH26 CDHR5 CDK18 CDX2 CES4A CFAP43 CFAP54 CFAP65 CFI CFTR CHAC1 CHI3L1 CHRM1 CHRNE CIDEA CIMAP2 CITED2 CKM CLDND2 CLEC3A CLEC4D CLGN CLIC6 CLINT1 CMKLR2 CMTM6 CNIH3 CNN1 CNTNAP2 COBLL1 COL27A1 COL8A1 CP CPLX1 CPT1A CREB3L1 CRIP3 CRISP2 CRISP3 CROCC2 CSDC2 CSF2RB CSN1S1 CSN2 CSN3 CSTA CTNNAL1 CTNS CTXN1 CTXN3 CUX2 CWH43 CXCL13 CXCL17 CYFIP2 DBH DBI DCDC1 DDN DDO DEFB116 DEFB126 DHCR24 DHCR7 DIO2 DIRAS3 DISP2 DLGAP1 DNAAF11 DNAI1 DNAI4 DNAJB13 DNAJB9 DNAJC12 DNER DPF1 DPP4 DQX1 DRC1 DRD5 DSCAM DUSP26 DUSP4 EBPL EDAR EFCAB3 EFHD1 EFR3B EGR1 ELAVL2 ELF5 ELL2 ENTPD3 EPGN EPHA5 EPHA6 EPHB6 ERC2 ERICH6B ERO1A ETV5 EVA1C EVPL EXTL1 FABP3 FADS1 FAM151A FAM163B FAM177B FAM20A FAM216B FAM227A FAM25A FAM3B FAP FASN FBP1 FCAMR FCGRT FCHSD2 FDFT1 FDPS FFAR3 FGF18 FGF23 FGFBP1 FHAD1 FHIT FICD FKBP11 FLACC1 FMO2 FNDC5 FOLR1 FOS FOSL1 FOXA3 FOXI1 FOXJ1 FOXN1 FOXQ1 FOXRED2 FRMPD2 FSHR FST FUT7 FXYD2 FZD1 FZD5 GABRB1 GABRB3 GABRD GADD45A GALE GALNT15 GALR3 GARIN1B GARIN2 GARNL3 GASK1B GCAT GFAP GFRA2 GFRAL GFUS GIPC2 GLDN GLRA3 GMPPB GNAT3 GPAM GPAT2 GPAT4 GPD1L GPR160 GPR33 GPR68 GRAMD1B GRAMD2A GRHL3 GRIA2 GSDMB GSDMC GSG1 GZMA HAL HAPLN3 HCN4 HES6 HHATL HHIPL2 HKDC1 HMGA2 HMGCR HMGCS1 HPDL HRH1 HSD17B7 HYDIN IFITM10 IGDCC3 IGFBP2 IGFBP5 IGFBPL1 IGSF5 IGSF9B IHH INHBB INKA2 INSC INSIG1 IQUB ITGB6 JAK3 JAKMIP2 JDP2 JPH3 JUNB KCNB1 KCNB2 KCNH7 KCNIP3 KCNJ15 KCNJ2 KCNK10 KCNK5 KCNK9 KERA KIAA1755 KIRREL3 KLF10 KLF11 KLHDC4 KLHDC7A KLHL3 KLK7 KRT1 LALBA LAMB4 LAMP5 LAMTOR2 LDHD LDLR LEMD1 LEP LGR5 LIF LIM2 LIN7A LIPE LIPG LMNTD2 LPIN1 LPL LPO LRATD2 LRG1 LRP3 LRRC20 LRRC38 LRRC3B LRRC3C LRRC56 LRRC66 LRRD1 LRRIQ1 LSS LTK MAB21L3 MAK MAPK15 MAPK4 MAT1A MC2R MDGA1 MDGA2 MDH1B MEIOSIN MEP1B MEPE MEST METTL24 METTL27 MFGE8 MFSD2A MGP MIGA2 MIOX MLPH MMP17 MMP7 MNX1 MOCS1 MPC1 MPC2 MPO MPPED2 MPZL2 MRAP2 MROH8 MROH9 MRPL14 MS4A13 MSLN MSMO1 MSTN MTARC1 MUC1 MUC20 MUC4 MUTYH MVD MYADML2 MYB MYBPC1 MYBPC2 MYBPH NABP1 NANOS3 NCKAP5 NECTIN3 NEURL1 NFE2L3 NKX1-1 NKX2-1 NKX3-1 NODAL NOS1 NOTO NPHS2 NPY1R NR1H4 NR1I2 NR4A1 NRL NTN5 NTS NUCB2 NUDT12 NUPR2 NWD1 NXNL2 ODAD4 OLFM3 OLIG1 ONECUT1 ORMDL3 OSMR OTP OXTR P2RX3 PAEP PAH PAK5 PANK3 PARP3 PAX2 PCK1 PCNX2 PCYT2 PDE10A PDE3B PDE4B PDE6G PDHB PDK4 PDP2 PELI2 PEMT PGAP6 PGBD5 PHF24 PHGDH PIEZO2 PIGR PIPOX PIWIL1 PIWIL4 PJVK PKD2L1 PKP2 PLA2G2C PLA2G4D PLA2G4F PLA2R1 PLAAT1 PLAT PLCH1 PLEKHB1 PLEKHD1 PLEKHG1 PLEKHG6 PLEKHS1 PLIN2 PLIN4 PLOD2 PLS1 PLXNA4 PLXNB1 PMVK PNLIPRP2 PNPLA3 PNPO POPDC1 POPDC2 POU4F1 PPA1 PPIL6 PPM1K PPP1R16B PPP2R2B PRADC1 PRKG1 PRND PROK1 PROKR2 PROM1 PROM2 PROP1 PRSS22 PRSS27 PRTFDC1 PSAT1 PSMB11 PSORS1C2 PTCHD3 PTGES PTGES3L PTHLH PTPRT PVALB PYCR1 RAB18 RAB26 RANBP3L RAPGEF2 RASEF RASSF4 RBP2 RCAN2 RDH11 REEP1 RFX4 RFX8 RGR RGS2 RGS4 RHOU RHOV RIIAD1 RMI2 RNASE13 RND2 RNF183 RNF222 ROGDI ROPN1L RP1 RPGRIP1 RPN2 RPRML RRAGD RRAS RSPH6A RTL1 RUNDC1 RUSC2 S100A1 S100A13 S100A2 S100A8 S100A9 SAPCD2 SARDH SC5D SCARA3 SCCPDH SCD SCEL SCN10A SCN7A SCTR SCUBE1 SDC2 SDSL SEC11C SEC14L3 SEC16B SELENBP1 SEMA3A SEMA3G SEMA6A SERINC2 SERP1 SERPINB11 SERPINE1 SERPINE2 SERTM1 SEZ6 SFRP2 SFRP5 SFT2D1 SFTPD SFXN2 SGCD SGK2 SHCBP1 SLC10A6 SLC16A1 SLC16A5 SLC16A8 SLC17A9 SLC1A1 SLC1A2 SLC1A4 SLC1A5 SLC22A16 SLC22A3 SLC25A21 SLC25A31 SLC25A35 SLC25A4 SLC25A48 SLC26A7 SLC26A9 SLC27A6 SLC28A1 SLC2A1 SLC2A9 SLC30A2 SLC30A4 SLC30A8 SLC31A1 SLC34A2 SLC35C1 SLC38A3 SLC39A12 SLC39A14 SLC39A8 SLC39A9 SLC41A1 SLC44A3 SLC50A1 SLC5A1 SLC5A5 SLC5A7 SLC5A9 SLC60A1 SLC6A4 SLC7A14 SLC7A5 SLITRK6 SMIM1 SMKR1 SMTNL2 SMYD2 SNAI1 SNAP91 SOCS3 SOD2 SOHLH1 SORCS1 SOSTDC1 SOWAHB SOX9 SP5 SPAG6 SPATA18 SPATS1 SPCS1 SPEF2 SPIB SPINK9 SPOCK1 SPSB4 SPTA1 SQLE SSTR2 ST6GALNAC3 ST8SIA2 ST8SIA6 STAC2 STAR STC1 STC2 STK32C STON2 STPG3 STRA6 STRC STRIP2 SULT1C2 SUOX SUSD5 SYNDIG1 SYNDIG1L SYT16 SYT4 SYT8 TACSTD2 TBC1D24 TBC1D9B TBX10 TC2N TCF15 TCF23 TCF24 TCP11 TDRD6 TECR TECRL TECTB TEKT1 TENT5A TENT5B TENT5C TESMIN TGIF1 THAP10 THRB TKT TLL2 TM7SF2 TMC3 TMEM120B TMEM125 TMEM132C TMEM132E TMEM171 TMEM176A TMEM176B TMEM205 TMEM25 TMEM252 TMEM37 TMEM45B TMEM53 TMEM72 TMEM74B TMEM97 TMOD4 TMTC4 TNFRSF18 TNFSF13 TNNI2 TNS2 TOB1 TOGARAM2 TOR4A TPO TRARG1 TRDN TREX1 TRIM17 TRIM46 TRPV1 TRPV5 TRPV6 TSNAXIP1 TSPAN1 TTC16 TTC22 TTN TUBA8 TYR UBAP1L UCP1 UCP2 UGT8 UNC13A UNC80 UXS1 VEPH1 VIPR1 VMA22 VWA3B WDR86 WNT5A WNT7B WT1 XDH YPEL4 ZBBX ZNF550 ZNF879
Column: 40104_2020_435_MOESM3_ESM.xlsx-T2_vs_T3-Additional_file_3_Table_S4_List_of_differentially_expressed_genes_between_the_T2_and_T3_time_points

Paper: PMC7065321
